Gene lists read by software from the paper's tables and supplementary files (Rummagene). Names were converted to human gene symbols, whatever the organism studied; row order is not kept.

Genes (107): ADAM11, AKR1C1, AKR1C3, AKR1D1, AKT1, ALB, AR, BRCA1, BRD2, C3, CCND1, COMT, CRP, CYP11B1, CYP17A1, CYP19A1, CYP1A1, CYP1B1, CYP3A4, CYP3A5, DDX54, DHDH, DPY30, EPHX1, ESR1, ESR2, FOS, GNAS, GNRH1, GSTA1, GSTM1, GSTM2, GSTM3, GSTP1, GSTT1, HCFC1, HPGDS, HSD17B1, HSD17B2, HSD17B3, HSD17B6, HSD17B7, HSD17B8, HSD3B1, HSD3B2, IGF1, IGF1R, IGFBP1, IGFBP3, INS, JUN, KANSL1, KANSL1L, KANSL2, KANSL3, KAT8, LEP, MAPK1, MAPK11, MCRS1, MED1, MYC, NCOA1, NCOA2, NCOA3, NCOR1, NCOR2, NEDD8, NLGN2, NOS3, NR0B1, NR0B2, NRIP1, NRXN2, NRXN3, OGT, PELP1, PHF20, PIK3CA, POLE4, POMC, PRL, SERPINA6, SHBG, SMARCB1, SMARCE1, SRC, SRD5A1, SULT1E1, SULT2A1, TADA3, TFF1, UBA3, UBE2M, UGT1A1, UGT1A10, UGT1A3, UGT1A4, UGT1A6, UGT1A7, UGT1A9, UGT2A1, UGT2A3, UGT2B15, UGT2B17, UGT2B7, WDR5
Column: peerj-07-6611-s002.xlsx-Table_S2-Table_S2_List_of_109_naringenin-mediated_proteins
Caption: the results were summarized in Table S1. In general, total of 109 naringenin-mediated proteins (**Table S2**)  List of 109 naringenin-mediated proteins  Click here for additional data file

Genes (7): AKR1C1, CYP19A1, CYP1B1, ESR1, ESR2, KANSL3, SHBG
Column: peerj-07-6611-s001.xlsx-TableS1-Table_S1_Direct_protein_targets_and_indirect_protein_targets_of_naringenin
Caption: STRING database was applied to identify DPTs-related proteins and the results were summarized in **Table S1**  Direct protein targets and indirect protein targets of naringenin  Click here for additional data file

Genes (86): AKR1C1, AKR1C3, AKR1D1, AKT1, BRCA1, C3, CCND1, COMT, CYP11B1, CYP17A1, CYP19A1, CYP1A1, CYP1B1, CYP3A4, CYP3A5, DDX54, EPHX1, ESR2, FOS, GNAS, GSTA1, GSTM1, GSTM2, GSTM3, GSTP1, GSTT1, HCFC1, HPGDS, HSD17B1, HSD17B3, HSD17B6, HSD17B7, HSD17B8, HSD3B1, HSD3B2, IGF1, IGF1R, JUN, KANSL1L, KANSL2, KANSL3, KAT8, MAPK1, MAPK11, MCRS1, MED1, MYC, NCOA1, NCOA2, NCOA3, NCOR1, NCOR2, NEDD8, NOS3, NR0B1, NR0B2, NRIP1, OGT, PELP1, PHF20, PIK3CA, POLE4, PRL, SMARCB1, SMARCE1, SRC, SRD5A1, SULT1E1, SULT2A1, TADA3, TFF1, UBA3, UBE2M, UGT1A1, UGT1A10, UGT1A3, UGT1A4, UGT1A6, UGT1A7, UGT1A9, UGT2A1, UGT2A3, UGT2B15, UGT2B17, UGT2B7, WDR5
Column: peerj-07-6611-s003.xlsx-Table_S3-Table_S3_Interactions_of_109_naringenin-mediated_proteins
Caption: 102 IPTs. Moreover, the interaction data of all naringenin-mediated proteins were obtained using STRING (**Table S3**)  Interactions of 109 naringenin-mediated proteins  Click here for additional data file

Genes (88): ADAM11, AKR1C1, AKR1C3, AKR1D1, AKT1, BRCA1, C3, CCND1, COMT, CYP11B1, CYP17A1, CYP19A1, CYP1A1, CYP1B1, CYP3A4, CYP3A5, DDX54, DHDH, DPY30, EPHX1, ESR1, ESR2, FOS, GNAS, GSTA1, GSTM1, GSTM2, GSTM3, GSTP1, GSTT1, HCFC1, HPGDS, HSD17B2, HSD17B3, HSD17B6, HSD17B7, HSD17B8, HSD3B1, HSD3B2, IGF1, IGF1R, JUN, KANSL1, KANSL1L, KANSL3, KAT8, MAPK1, MAPK11, MCRS1, MED1, MYC, NCOA1, NCOA2, NCOA3, NCOR1, NCOR2, NEDD8, NOS3, NR0B1, NR0B2, NRIP1, OGT, PELP1, PHF20, PIK3CA, PRL, SMARCB1, SMARCE1, SRC, SRD5A1, SULT1E1, SULT2A1, TADA3, TFF1, UBE2M, UGT1A1, UGT1A10, UGT1A3, UGT1A4, UGT1A6, UGT1A7, UGT1A9, UGT2A1, UGT2A3, UGT2B15, UGT2B17, UGT2B7, WDR5
Column: peerj-07-6611-s003.xlsx-Table_S3-Unnamed_1

Paper: PMC6430101
